Paper: PMC5826573
Source: Rummagene, which extracts columns of genes from supplementary tables. Genes are given as human symbols even where the study used another organism, and not in the table's order.

Column: NIHMS943494-supplement-2.xlsx-Succ_K_Sites-Unnamed_3
Caption: more than 1.5-fold in CPT1A WT cells compared with vector control cells (Figure 1C; **Tables S1**)
Genes (233): AARS2 ABCB10 ABCB7 ABHD10 ACAA2 ACAD9 ACADM ACADVL ACAT1 ACLY ACO2 ACOT13 ACOT9 ACSF2 ADPRS AFG3L2 AK4 ALDH18A1 ALDH1B1 ALDH2 ALDH5A1 ALDH6A1 ALDH9A1 ALDOA ATAD3A ATAD3B ATP5F1A ATP5F1B ATP5F1D ATP5F1E ATP5PB ATP5PD ATP5PF ATP5PO AUH BCAP31 BCAT2 BCKDHA BCKDK BCS1L BOLA2 BPHL C1QBP CA5B CACYBP CANX CARS2 CCDC51 CCT2 CCT3 CCT4 CCT5 CCT6A CCT7 CCT8 CISD1 CKB CLTC CLYBL CNP COX4I1 CRYZ CS CYCS D2HGDH DAP3 DARS2 DBT DLAT DLD ECH1 ECHDC1 ECI1 ECI2 EEF1G EEF2 ENO1 ETFA ETFB FASN FASTKD1 FH GAPDH GATD3 GCAT GFM2 GLS GLUD1 GOT2 GPI GRPEL1 GSTK1 H4C1 HADH HADHA HADHB HAGH HARS2 HDHD5 HIBCH HINT1 HSD17B10 HSD17B4 HSDL2 HSP90AA1 HSP90B1 HSPA1A HSPA5 HSPA8 HSPA9 HSPD1 HSPE1 HYOU1 IARS2 IDH2 IDH3A IDH3B IDI1 IVD KRT1 KYAT3 L2HGDH LACTB LAP3 LARS2 LDHA LRPPRC MCU MCUB MDH2 ME2 MECR MMAB MRPL12 MRPL15 MRPL19 MRPL39 MRPL45 MRPL47 MRPS18B MRPS18C MRPS22 MRPS27 MRPS9 MTHFD1L MTHFD2 MYH9 NARS2 NDUFA10 NDUFA12 NDUFA5 NDUFA9 NDUFB3 NDUFB6 NDUFV2 NFS1 NIPSNAP1 NIPSNAP2 NIPSNAP3A NNT NT5C NT5DC3 OAT OGDH OSGEPL1 OXCT1 PARK7 PC PCCB PDHA1 PDHB PDHX PDIA4 PFN1 PGK1 PHB1 PITRM1 PKM PLPPR3 PNPT1 POLRMT PPA2 PPIA PPIF PRDX1 PRDX3 PRRC1 PSMB3 PTGES3 PTRHD1 PYCR2 PYGL RGS9 RIDA RMND1 RPL11 RPL23 RPL27 RPS25 SARS2 SDHA SHMT2 SLC25A1 SLC25A24 SLC25A3 SLC25A4 SLC25A5 SLC25A6 SOD1 SOD2 SSBP1 STIP1 STOML2 SUCLA2 SUCLG1 SUCLG2 TCP1 TEFM TFG THNSL1 TPI1 TRAP1 TST TUFM TXNRD2 UQCRB UQCRC2 VDAC3 VIM XPNPEP3 YARS2 YWHAE YWHAZ

Column: NIHMS943494-supplement-3.xlsx-Sheet1-Unnamed_4
Caption: in CPT1A WT cells compared with vector control cells (Figure 1C; Tables S1 and **S2**)
Genes (101): ACAA2 ACADM ACADVL ACLY ACO2 ALDOA ATAD3B ATP5F1A ATP5F1B ATP5PD ATP5PF BCAP31 BCAT2 BCS1L BOLA2 CACYBP CANX CCT3 CCT4 CCT5 CCT6A CCT7 CCT8 CKB CLTC CS DAP3 DLD ECI1 EEF1A1 EEF1G EEF2 ENO1 ETFB FASN GAPDH GLUD1 GOT2 GPI GSTK1 H2BC13 HADH HADHA HAGH HINT1 HNRNPC HSD17B4 HSP90AA1 HSP90AB1 HSP90B1 HSPA1A HSPA5 HSPA8 HSPD1 HSPE1 IDH3A LACTB LDHA ME2 MECR MRPL15 MRPS18B MTHFD1L MYH9 NDUFA12 NDUFA5 NDUFV2 NME2 PARK7 PDHX PDIA4 PFN1 PGAM1 PGK1 PKM PPIA PRDX1 PRRC1 PSMB3 PTGES3 PYGL RIDA RPL11 RPL23 RPL27 RPS25 SHMT2 SLC25A3 SLC25A5 SOD1 ST13 STIP1 STOML2 TCP1 TFG TPI1 TUFM UBA52 VIM YWHAE YWHAZ

Column: NIHMS943494-supplement-4.xlsx-Sheet1-Unnamed_4
Caption: control cells (13% of the total 1,202 detected unique succinyl lysine sites) (Figure 2B; **Table S3**)
Genes (541): AARS1 ACADVL ACAT1 ACLY ACO2 ACOT1 ACOT9 ACTG1 ACTN4 ACTR1A AFG3L2 AGR2 AHCY AIFM1 AIMP1 AIP AK3 AKAP9 ALDH18A1 ALDH5A1 ALDH6A1 ALDH9A1 ALDOA ALDOC ALYREF ANP32B ANXA2 ANXA5 ANXA6 AP2B1 ARCN1 ARF6 ARPC2 ASS1 ATP5F1A ATP5F1B ATP5F1C ATP5IF1 ATP5PB ATP5PD ATP5PF ATP5PO ATXN10 B2M BCAT2 BLVRB BPNT1 BTF3 BTF3L4 CACYBP CALM1 CALR CAND1 CANX CAP1 CAPN2 CAPRIN1 CARHSP1 CBR1 CBX3 CCT2 CCT3 CCT5 CCT6A CCT7 CCT8 CD59 CDC42 CDV3 CFL1 CHMP1A CHORDC1 CIAPIN1 CKAP4 CKMT1A CLIC1 CLIC4 CLTC CNDP2 CNN2 COPA COPB1 COPB2 COPZ1 CORO1B CORO1C COTL1 COX4I1 COX6C CRABP2 CRIP1 CRIP2 CS CSDE1 CSE1L CSRP1 CSTB CTNNBL1 CTSB CTSD CTTN CYB5R1 CYB5R3 DARS1 DBI DBNL DCTN2 DDB1 DDT DDX1 DDX17 DDX21 DDX3X DECR1 DHTKD1 DHX15 DHX9 DLAT DLD DLST DNAJA2 DNAJC7 DNAJC8 DPP3 DSP DSTN DYNC1H1 DYNLL1 DYNLL2 ECH1 ECHS1 ECI2 EEF1A2 EEF1G EEF2 EFTUD2 EIF2A EIF2S3 EIF3E EIF3F EIF3I EIF3L EIF4A1 EIF4A3 EIF4H EIF5 EIF5A ELOB ENO1 EPCAM EPRS1 EPS8L2 ERH ERLIN2 ESD ESRP1 ETFA ETFB EZR FARSB FASN FDPS FEN1 FH FKBP1A FKBP3 FKBP4 FLNA FLNB FUS FXR1 GANAB GAPDH GAPVD1 GART GATD3 GDI1 GDI2 GET3 GFM2 GFUS GGCT GLO1 GLRX3 GLUD1 GMPS GNPNAT1 GOT1 GOT2 GSPT1 GSR GSTK1 H1-2 H2AZ2 H3C15 H4C1 HADH HADHA HADHB HAGH HARS1 HARS2 HDGF HDLBP HIBCH HK1 HMGB1 HMGB3 HMOX2 HNRNPA0 HNRNPA1 HNRNPA2B1 HNRNPA3 HNRNPAB HNRNPC HNRNPDL HNRNPF HNRNPH1 HNRNPK HNRNPR HNRNPU HSP90AA1 HSP90AB1 HSP90B1 HSPA1B HSPA4 HSPA5 HSPA8 HSPA9 HSPB1 HSPD1 HSPE1 HYOU1 IARS1 IDE IDH2 IDH3A ILF3 IMMT IQGAP1 ISYNA1 KHSRP KPNB1 LACTB LACTB2 LARP1 LASP1 LGALS1 LMNA LMNB1 LRPPRC LSM12 LUC7L2 LYRM7 MACROD1 MACROH2A1 MAGED2 MAPRE1 MAT2A MCM2 MCM4 MCM6 MDH1 MDH2 MGST3 MORF4L1 MRE11 MRPL33 MRPL39 MRPS22 MRPS23 MTHFD1 MTHFD2 MTPAP MTPN MYDGF MYH9 MYL6 MYO1C MYO6 NACA NANS NAP1L1 NDUFA10 NDUFB3 NHERF1 NIPSNAP3A NLN NME1 NME2 NMT1 NNT NOLC1 NONO NPC2 NPEPPS NPM1 NUCLEOLIN NUDC NUMA1 OGDH OPA1 OSGEPL1 OTUB1 P4HB PA2G4 PABPC1 PAICS PAK2 PARK7 PARP1 PAWR PC PCBP1 PCBP2 PCK2 PCNA PCYT1A PDCD6IP PDHA1 PDHB PDHX PDIA3 PDIA4 PDIA6 PDXDC1 PEA15 PGAM1 PGD PGK1 PHGDH PKM PLEC PMPCB PPA1 PPA2 PPIA PPIB PPIF PPP1R7 PPT1 PRDX1 PRDX2 PRDX4 PRDX6 PRKAR2A PRKCSH PRKDC PRPF19 PSMA1 PSMA3 PSMA4 PSMA5 PSMA7 PSMB1 PSMB2 PSMC1 PSMC2 PSMC3 PSMC5 PSMC6 PSME1 PSME3 PTBP1 PTBP3 PTGES3 PTPN11 PUF60 PYCR1 RAB13 RAB1A RAB1B RAB5C RAC1 RACK1 RAD23B RALY RAN RBBP7 RBM25 RDX RECQL RHOC RIDA RNPEP RPL10 RPL10A RPL11 RPL12 RPL13A RPL14 RPL15 RPL17 RPL18 RPL18A RPL19 RPL21 RPL22 RPL23 RPL23A RPL26 RPL27A RPL28 RPL3 RPL30 RPL32 RPL34 RPL35 RPL35A RPL36AL RPL37A RPL4 RPL5 RPL6 RPL7 RPL7A RPL8 RPL9 RPN1 RPS11 RPS12 RPS13 RPS15 RPS15A RPS16 RPS18 RPS19 RPS2 RPS20 RPS21 RPS25 RPS27A RPS3 RPS3A RPS4X RPS5 RPS6 RPS7 RPS9 RPSA RRM1 RUVBL1 RUVBL2 S100A10 S100A6 SACK1H SDHA SEC62 SELENBP1 SEPTIN11 SEPTIN7 SEPTIN9 SERPINH1 SET SF1 SF3B3 SFN SFPQ SH3GLB2 SHMT2 SLC25A24 SLC25A3 SLC25A5 SLC25A6 SNCG SND1 SNRNP70 SNRPA SNRPD2 SNU13 SNX5 SNX6 SOD1 SOD2 SPTAN1 SQOR SRP14 SRPRB SRSF1 SRSF5 SSB SSBP1 ST13 ST14 STIP1 STXBP2 SUCLG1 SUCLG2 SYAP1 TAGLN2 TALDO1 TCP1 TIPRL TKT TM9SF2 TM9SF3 TMED10 TOMM70 TOP1 TP53I3 TPD52 TPI1 TRAP1 TRIM28 TRIP11 TSFM TTN TUBA1B TUBB4B TUFM TXN TXNDC5 TXNRD2 UBAP2L UBE2M UBE2V2 UBE2Z UBLCP1 UGGT1 UPF1 UQCRC1 USO1 USP7 VAPB VCL VCP VDAC2 VDAC3 VPS35 VPS4A VTA1 XPO1 XRCC5 XRCC6 YBX3 YKT6 YWHAB YWHAE YWHAQ YWHAZ ZNF207
